Paper: PMC12824366
Source: Rummagene, which extracts columns of genes from supplementary tables. Genes are given as human symbols even where the study used another organism, and not in the table's order.

Column: 41598_2025_Article_32582.nxml-Table_2-Gene_name
Genes (8): SOX14 CYP17A1 WIF1 DMRT1 SIX4 ART4 FOXL2 GATA4

Column: 41598_2025_32582_MOESM10_ESM.xls-Sheet1-Integrated_application_of_transcriptomics_and_metabolomics_provides_insights_into_sex_differentiation_in_Mesocentrotus_nudus
Genes (7): SIX4 WIF1 GATA4 SOX14 CYP17A1 FOXL2 DMRT1
